Paper: PMC8753964
Source: Rummagene, which extracts columns of genes from supplementary tables. Genes are given as human symbols even where the study used another organism, and not in the table's order.

Column: etm-23-02-11085.nxml--Input
Caption: upregulated expression had significant associations with functions such as ‘cardiovascular diseases’ and ‘cardenolide biosynthesis’ (**Table I**)  KEGG Disease and BioCyc analysis of co-expressed genes with differentially expressed genesIFNG|HK2|RPS24| F5|P2RY12MBOAT2|DGAT2| MBOAT7MGAM|PYGLMBOAT2|MBOAT7ST3GAL2| B3GNT5PFKFB3AKR1C3UPP1PPCDCST3GAL2B3GNT5CHST2ACSL1SMAD7
Genes (9): ST3GAL2, ACSL1, SMAD7, AKR1C3, PFKFB3, CHST2, B3GNT5, UPP1, PPCDC

Column: Supplementary_Data4.xlsx-Sup_Table2-Unnamed_6
Caption: that these DEGs were able to clearly distinguish the two samples (Fig. 1 and **Table SIII**)  Differentially expressed genes in patient and control groups
Genes (50): VNN1, FGFBP2, TMEM176B, MYBL1, RBM5, FOLR3, TACSTD2, PTGDR, GZMB, KLRC4, MCEMP1, HLA-DQA1, MGAM, KLRD1, CR1, KCNJ15, SLPI, CDKN1C, KRT23, YME1L1, S100A12, RPS24, TMEM45A, KLRF1, P2RY12, RPS11, SYTL2, B3GNT5, KIF13A, SH2D1B, NASP, PI3, ANXA3, ENPP5, SOCS3, AKR1C3, FCAR, GBP5, PDK4, ADM, DSC2, MMP9, ACSL1, ARG1, NRG1, KLRB1, KREMEN1, PF4V1, TGFBR3, AQP9

Column: Supplementary_Data6.xlsx-Sheet1-Unnamed_5
Caption: DEGs and the results suggested that the DEGs were mainly involved in cardiovascular diseases (**Table SV**)  KEGG DISEASE and BioCyc analysis of differentially expressed genes
Genes (5): AKR1C3, B3GNT5, HLA-DQA1, MGAM, ACSL1
